Paper: PMC11543124
Gene lists read by software from the paper's tables and supplementary files (Rummagene). Names were converted to human gene symbols, whatever the organism studied; row order is not kept.

Column: tp-13-10-1828.nxml-Table_5-Gene
Genes (7): APOC2 APOA5 LMF1 APOC3 ANGPTL3 GPIHBP1 LPL

Column: tp-13-10-1828.nxml-Table_6-Gene_1
Genes (11): XKR6 GCKR PCIF1 TRIB1 BAZ1B LPL FADS2 ZPR1 APOA5 PBX4 DOCK7

Column: tp-13-10-1828.nxml-Table_6-Gene_2
Genes (8): APOB LPL MLXIPL FADS1 PLTP ANGPTL3 APOA5 CILP2
